Paper: PMC3398472
Gene lists read by software from the paper's tables and supplementary files (Rummagene). Names were converted to human gene symbols, whatever the organism studied; row order is not kept.

Column: fonc-02-00074.nxml--Protein
Caption: also required for maintaining the self-renewal capacity of the progenitor cells (Dai et al., **2**)  PLZF interacting partnersAT2 receptorBCL6CRMP-1CUX1DRAL/FHL2EEF1A1ETOFAZFFLT3GATA1GATA2HB-EGFHDAC1HDAC4HDAC7HoxDmSin3MTDHN-CoRPML/RARαpRBSall4SMRTSp1VDRVDUP1
Genes (17): HDAC1, HDAC4, GATA1, HDAC7, MTDH, FLT3, VDR, TXNIP, CUX1, ZBTB32, GATA2, NCOR2, BCL6, CRMP1, RUNX1T1, NCOR1, EEF1A1
